Source: Rummagene, which extracts columns of genes from supplementary tables. Genes are given as human symbols even where the study used another organism, and not in the table's order.

Genes (23): CAV1, CCND1, CDH11, CSRP1, ENC1, EZH2, GAPDH, IGF1, IRS2, JARID2, KDM6A, KDM6B, MMP9, NKX2-2, NR0B1, PCSK2, SEMA3C, SIRPA, SOX2, SYT1, TBP, TSPAN13, VRK1
Column: can-24-3452_supplementary_table_s1_suppst1.xlsx-Primers-Primer_sequences

Genes (1710): AANAT, AARD, ABCA7, ABCG5, ABHD12B, ABHD17C, ABI3BP, ABLIM3, ABRA, ACADL, ACBD6, ACER3, ACMSD, ACOT4, ACP4, ACSL1, ACSM2B, ACSM4, ACTL9, ACTR2, ACTR3B, ACTRT2, ACVR1B, ACVR2B, ACY3, ADAM12, ADAM18, ADAM30, ADAM8, ADAMTS12, ADAMTS14, ADAMTS2, ADAMTS7, ADCY10, ADCY3, ADCY7, ADGRB2, ADGRF4, ADGRG1, ADH6, ADM2, ADORA1, ADPRHL1, ADRB2, ADTRP, AFAP1, AFF2, AFG2A, AGK, AGPAT3, AGPAT5, AGTR1, AGXT, AHI1, AHNAK, AICDA, AK5, AKAP12, AKR1C2, AKT3, ALCAM, ALDH1A3, ALDH3A1, ALDH8A1, ALKAL1, ALOX12, ALPI, ALPK2, ALX1, AMBN, AMIGO1, AMOTL1, AMPD3, AMY2A, AMY2B, ANAPC2, ANGPT1, ANKDD1B, ANKEF1, ANKRD1, ANKRD16, ANKRD34C, ANKRD36C, ANKRD44, AOC1, AOPEP, AP4S1, APBB2, APCDD1L, APH1B, APLF, APOBEC1, APOBR, APOE, APOLD1, AQP4, AQP6, ARC, ARHGAP10, ARHGAP11A-SCG5, ARHGAP20, ARHGAP35, ARHGAP45, ARHGAP5, ARHGEF28, ARID3B, ARID5B, ARL14, ARL15, ARL17A, ARMCX4, ARMH4, ARMS2, ARSH, ART4, ARVCF, ASAH2B, ASB14, ASB9, ASCL5, ASIC1, ASIC4, ASPHD2, ASXL2, ATG7, ATM, ATOH8, ATP6V0A2, ATP8B3, ATP9A, ATXN1, AXIN2, B3GNT6, B4GALT6, B9D1, BAALC, BATF3, BBOX1, BBX, BCKDHB, BCL9, BCR, BDKRB2, BEND3, BEST3, BICC1, BIRC6, BIRC7, BLVRA, BMERB1, BMPR2, BNC2, BOC, BRAF, BRME1, BST1, BTBD16, BTBD9, C11orf86, C11orf87, C12orf42, C12orf60, C12orf75, C17orf75, C1QTNF1, C1QTNF12, C1QTNF2, C1QTNF7, C1QTNF8, C1orf162, C2CD3, C2CD4A, C2orf92, C3orf52, C3orf85, C4orf51, C5orf63, C6orf58, C6orf89, CA12, CA2, CABIN1, CACNG1, CALCRL, CALD1, CALHM4, CALHM5, CALR3, CAMK2D, CAMP, CAPN3, CAPSL, CAPZB, CARD10, CARD18, CARD8, CARMIL1, CARNS1, CASKIN1, CASS4, CATIP, CATSPERZ, CBLN2, CBS, CBX2, CCBE1, CCDC110, CCDC122, CCDC127, CCDC15, CCDC154, CCDC160, CCDC179, CCDC190, CCDC200, CCDC50, CCDC60, CCDC61, CCDC70, CCDC85C, CCER2, CCIN, CCKAR, CCL13, CCL20, CCN2, CCN4, CCN6, CCNG2, CCRL2, CCT6B, CD1A, CD1C, CD2, CD226, CD34, CD40, CD44, CD7, CD82, CD84, CD9, CDC14A, CDC42EP3, CDC45, CDCA7L, CDCA8, CDCP1, CDH16, CDH2, CDH7, CDK15, CDNF, CDRT15, CDRT4, CDX4, CEACAM5, CEL, CELSR3, CEMIP2, CENPF, CEP112, CEP128, CEP85L, CERS3, CERS6, CFAP251, CFAP44, CFD, CFDP1, CGA, CGB2, CGB7, CHCHD6, CHD7, CHDH, CHGB, CHIC1, CHRFAM7A, CHRM4, CHRNB2, CHST11, CHST12, CHST15, CHST2, CHST5, CISH, CIT, CLCA2, CLCN3, CLCNKA, CLCNKB, CLDN11, CLDN2, CLEC12A, CLEC12B, CLEC16A, CLEC18C, CLEC1A, CLEC1B, CLEC2A, CLEC2B, CLEC2L, CLEC3A, CLEC4C, CLIP4, CLRN3, CLSTN1, CLVS2, CLXN, CMA1, CMBL, CMKLR1, CMKLR2, CMSS1, CMTM6, CMTM7, CNIH2, CNKSR3, COBLL1, COG6, COL11A2, COL16A1, COL27A1, COL6A3, COL8A1, COLGALT2, COMP, CORO2B, CORO6, COX10, COXFA4L2, CP, CPA1, CPD, CPED1, CPQ, CRABP2, CRACR2A, CREB3L2, CRHBP, CRISPLD1, CRISPLD2, CRLF2, CRNN, CRTAM, CRTC1, CRYBG3, CRYZL2P-SEC16B, CSAG3, CSF1, CSF2RA, CSMD1, CSRP2, CST4, CST8, CST9, CTAGE1, CTDSPL, CTIF, CTNNAL1, CTSC, CTSO, CXCL1, CXCL10, CXCL12, CXCL3, CXCL6, CXCR5, CXCR6, CXorf66, CYB561D2, CYB5B, CYB5R2, CYBB, CYLC2, CYP24A1, CYP26B1, CYP2A13, CYP2C8, CYP2S1, CYP4A11, CYP4A22, CYP4F12, CYTH4, DAAM1, DAAM2, DACT1, DACT3, DAO, DAPL1, DCAF4L2, DCAF5, DCAF8L2, DCBLD1, DCP1B, DCSTAMP, DDN, DDR2, DEFA5, DEFA6, DEFB107A, DEFB107B, DEFB108B, DEFB127, DEFB134, DEFB136, DENND11, DENND2B, DENND3, DERA, DESI2, DGAT2, DGCR6, DHRS7C, DHX35, DIAPH2, DIP2B, DIPK1B, DIRAS2, DKK1, DLC1, DLL1, DLX3, DLX5, DLX6, DMC1, DMXL2, DNAJA4, DNASE1L3, DNASE2B, DNHD1, DNMBP, DOCK10, DOCK5, DPPA2, DPPA3, DPPA4, DPYSL3, DRC11L, DRC12, DRD4, DSE, DST, DTNA, DTWD2, DUSP10, DUSP4, DYNC1I1, DYNC2LI1, E2F2, EAF2, EBF1, ECE1, ECHDC3, EDNRB, EFCAB11, EFEMP1, EGFR, EIF5AL1, ELANE, ELF1, ELF2, ELOVL5, EMILIN3, EMP1, ENC1, ENDOD1, ENOX1, ENSA, EPAS1, EPGN, EPHA4, EPPK1, ERBIN, ERC1, EREG, ERICH1, ERICH4, ERMN, ERP27, ERVW-1, ESM1, ESPL1, ETV1, ETV6, EVA1A, EVI5, EVI5L, EVL, F2, F2RL1, F2RL2, FAHD2A, FAM110A, FAM110C, FAM111B, FAM131C, FAM133A, FAM135B, FAM13A, FAM171A1, FAM187B, FAM20A, FAM216B, FAM227A, FAM237A, FAM3D, FAM53A, FAM78A, FANCC, FAP, FARP2, FARS2, FASLG, FAT4, FBN2, FBXL14, FBXO2, FBXO44, FCAR, FCER1A, FCGR2B, FCRLA, FEZ1, FGB, FGD2, FGF1, FGF20, FGF6, FGL2, FHL2, FHOD3, FIBIN, FILIP1L, FKBP5, FLI1, FLNB, FMNL2, FNDC3A, FOLH1, FOXC1, FOXE3, FOXF2, FOXI1, FOXO1, FOXP1, FOXR1, FPR1, FRMD7, FRY, FSIP1, FTCD, FUT8, FXYD4, FYCO1, FZD6, GAB1, GABRA1, GABRA3, GABRA5, GABRE, GAL, GALNT10, GAST, GATA6, GBGT1, GCGR, GCLC, GCLM, GCM1, GCNT1, GDE1, GEM, GEMIN7, GFOD1, GFPT2, GGT5, GH2, GJA5, GJB2, GJB4, GLCCI1, GLI2, GLI3, GLI4, GLIPR2, GLIS1, GLIS3, GLP2R, GLS2, GLT8D2, GLUD2, GLYATL3, GMNC, GNAQ, GNB1L, GNG2, GNLY, GNS, GOLGA8H, GOLGA8N, GOLGA8O, GOLGA8Q, GOLGA8S, GPAT3, GPHN, GPR132, GPR141, GPR153, GPR157, GPR174, GPR19, GPR31, GPR33, GPR65, GPRC5A, GRAPL, GRB7, GREM1, GREM2, GRIN3B, GSG1, GSTA4, GSTO2, GTF2IRD2B, GUCA1B, GYPC, GZMA, GZMK, GZMM, H3-5, HAS2, HDAC11, HDAC4, HECTD2, HEG1, HEMK1, HEPACAM, HES2, HEXA, HEXB, HEY1, HEY2, HGF, HGFAC, HHIP, HHLA1, HID1, HIP1, HIVEP1, HIVEP2, HK2, HLA-DMB, HLCS, HLX, HMGA2, HMGB4, HMHB1, HNMT, HOGA1, HOXA3, HOXB2, HOXC11, HP, HPCA, HPCAL1, HPS3, HS2ST1, HSBP1, HSD17B12, HSF4, HSPA4L, HTR3D, HTRA1, HYCC1, HYKK, IAPP, IARS1, IFIH1, IFNA21, IFNB1, IFNGR2, IFT88, IGF1R, IGF2R, IGFALS, IGFBP3, IGFBP7, IL12B, IL13RA2, IL15, IL15RA, IL17B, IL17RA, IL17RE, IL17REL, IL1A, IL1B, IL1R1, IL20RB, IL21, IL22, IL33, IL4I1, IL4R, IL5RA, IL6, IL7R, IMPG2, INA, INHBA, INHBB, INKA2, INPP4B, INPP5J, INSIG1, INSYN2B, IQCE, IRAK2, IRS1, IRX2, ISL1, ITFG1, ITGA1, ITGA11, ITGA2, ITGA4, ITGA6, ITGA7, ITGB3, ITGB6, ITGB7, ITGBL1, ITLN2, ITPRID2, IWS1, JADE1, JAG1, JAZF1, KAT2B, KCNA10, KCNC4, KCNH6, KCNJ11, KCNJ15, KCNK1, KCNK16, KCNK2, KCNMA1, KCNMB3, KCNS1, KCNS2, KCNV1, KDM5A, KDM6A, KIAA0586, KIAA0825, KIAA1328, KICS2, KIF12, KIF13B, KIF24, KIF4B, KIFAP3, KITLG, KLF15, KLF17, KLF4, KLF5, KLF7, KLHDC7A, KLHL1, KLHL2, KLHL24, KLHL26, KLHL3, KLHL4, KLK7, KLK9, KLRB1, KLRF2, KLRK1, KNCN, KRT15, KRT32, KRT35, KRT36, KRT38, KRT72, KRT79, KRT81, KRTAP10-8, KRTAP17-1, KRTAP9-1, KRTAP9-3, KRTAP9-8, KRTAP9-9, KY, LAIR1, LAIR2, LAMA4, LAMB4, LAMC2, LARS2, LCE2B, LCN6, LCOR, LCT, LDHAL6A, LECT2, LEFTY1, LEKR1, LELP1, LGALS12, LGALS2, LHX2, LILRB4, LIMS1, LIPF, LMCD1, LMOD3, LNP1, LOC101059915, LOC728743, LOXL2, LPCAT1, LPCAT2, LRP11, LRP5, LRP6, LRRC1, LRRC14B, LRRC15, LRRC17, LRRC3B, LRRC8B, LRRC8C, LRRFIP1, LRRIQ3, LRRK1, LRRN4, LSMEM1, LY6D, LY6G6C, LY6G6D, LY6G6F-LY6G6D, LYNX1-SLURP2, LYRM9, LYSMD2, LZTS3, MADCAM1, MAEL, MAGEL2, MAGT1, MAMDC2, MAML2, MAN1A1, MAP3K1, MAP3K2, MAP3K20, MAP4K3, MAPKAP1, MAPKAPK3, MARCHF8, MARF1, MARK4, MATN2, MATN4, MB21D2, MBL2, MBNL1, MBOAT2, MC2R, MC4R, MCMDC2, MCPH1, MCTP2, MCU, MCUB, MDK, ME1, MEF2C, MEIOB, MELTF, MEPE, MESD, METAP1D, METRN, METTL1, METTL25, MFGE8, MFHAS1, MGAT5, MGP, MICAL2, MID2, MINDY4, MIOS, MIPOL1, MKX, MLF1, MLN, MME, MMP1, MMP10, MMP2, MMP21, MNDA, MOK, MORC4, MPO, MPZL1, MRGPRX1, MS4A15, MSLN, MSR1, MSRB3, MSTN, MSX2, MT1A, MTARC2, MTCL1, MTCL3, MTERF4, MTHFD2L, MTMR3, MTMR4, MTOR, MUC15, MUC2, MUC21, MYBPC3, MYBPH, MYH1, MYH2, MYH8, MYL3, MYO1B, MYO1D, MYO1E, MYO1F, MYOCOS, MYORG, N4BP1, NAA11, NAA60, NAPSA, NBAS, NBPF1, NBPF8, NCAPH, NCF1, NCOA1, NCOA2, NCOA3, NCOA5, NDE1, NDP, NDRG1, NDST4, NDUFA11, NEK10, NEK2, NEO1, NEU2, NEU4, NEXMIF, NF2, NFASC, NFKB1, NHS, NHSL1, NID2, NIPAL2, NKX3-1, NLGN4Y, NLK, NLRP3, NMUR1, NOL10, NOTCH2, NOTCH2NLA, NOTCH2NLB, NOTCH2NLR, NOXA1, NPIPB4, NPTX2, NPVF, NPY5R, NR2F1, NR3C1, NR4A2, NREP, NRP1, NRP2, NRROS, NSMCE1, NT5DC4, NTN4, NTN5, NTPCR, NTS, NUAK1, NUBPL, NUDT9, NUTM2E, NXN, NYAP1, OBP2A, OBP2B, ODAM, ODF1, OLFML1, OLFML2A, OR10A2, OR10A3, OR10A4, OR10J1, OR10J4, OR10K1, OR10K2, OR13D1, OR1L6, OR1N2, OR2A12, OR2A14, OR2A2, OR2AG1, OR2AG2, OR2B2, OR2F1, OR51I2, OR51T1, OR52A1, OR52A5, OR52E4, OR52I2, OR56A1, OR56B4, OR6A2, OR6B1, OR6C1, OR6M1, OR7C1, OR7G1, OR8B12, OR8G1, OR8G5, OR8S1, ORC3, OSBP2, OSBPL3, OSR1, OSR2, OSTN, OTUD7B, OVCH2, OXCT1, OXGR1, OXNAD1, OXR1, P2RY10, PABPC3, PAGE4, PALLD, PALMD, PANK1, PANX2, PAQR8, PARP12, PARP16, PARVA, PARVB, PASD1, PAX9, PBX3, PC, PCDH11X, PCDH15, PCDHB13, PCDHB4, PCGF5, PCNX2, PCYT2, PDCD1LG2, PDCD6, PDE4B, PDE6D, PDE6H, PDGFC, PDGFRA, PDK1, PDLIM3, PDSS2, PEAK1, PELO, PERCC1, PEX5, PFDN4, PFKFB3, PGBDF, PGM1, PHACTR2, PHC2, PHEX, PHGDH, PHKB, PHLDA1, PI15, PI4KA, PIANP, PIGL, PIGN, PIGZ, PIK3CB, PIP4K2A, PIR, PITPNB, PITPNC1, PITX3, PKD2L2, PKN2, PLA2G2A, PLA2G4A, PLAAT4, PLAC1, PLAT, PLEKHA1, PLEKHA2, PLEKHG6, PLEKHM3, PLGLB1, PLGLB2, PLIN4, PLPP3, PMS1, PNLDC1, PNLIP, PNPLA5, POGLUT3, POM121L2, POMGNT2, POTEA, POTEC, POTEG, POTEH, POU1F1, PPFIA4, PPFIBP1, PPFIBP2, PPM1J, PPM1N, PPP1R13L, PPP1R14A, PPP1R17, PPP1R3B, PPP2R5A, PRAG1, PRAMEF11, PRAMEF6, PRAMEF9, PRB1, PRCD, PRDM7, PRDM8, PRELID2, PRF1, PRG4, PRICKLE1, PRICKLE2, PRKAA2, PRKACB, PRKAR1A, PRKCA, PRKRA, PRL, PROKR2, PROX1, PRR16, PRR23D1, PRR23D2, PRR23E, PRR35, PRR36, PRR9, PRSS1, PRSS22, PRSS38, PRX, PSD3, PSG4, PTDSS1, PTGER2, PTGER4, PTGES, PTK6, PTPDC1, PTPN3, PTPRA, PTPRC, PTPRE, PTPRN, PTTG2, PWWP2A, PXDN, PXYLP1, QTMAN, RAB31, RAB36, RABGAP1, RAET1G, RALGPS2, RAPGEF1, RASA2, RASAL2, RASEF, RASL10B, RASL11A, RASL11B, RBMS1, RBMS3, RBPMS, RCAN1, RCAN3, RDH10, REELD1, RELL1, RFFL, RFPL4B, RFTN1, RFX2, RFX8, RGCC, RGL1, RGS12, RGS14, RGS16, RHBDD1, RHOBTB2, RIBC2, RIIAD1, RIN3, RIPK4, RIPPLY1, RNASET2, RNF152, RNF183, RNF41, ROBO3, ROBO4, RPA3, RPAP2, RPIA, RRP7A, RS1, RSPH1, RTN4, RUNX1T1, RUNX2, RWDD4, RXFP2, S100A10, S100A12, S1PR1, S1PR3, SACK1D, SACK1E, SAMD11, SAMD13, SAMD4A, SASH1, SATB2, SAXO5, SBK3, SCARA3, SCG5, SCML1, SCN2B, SCN4B, SCN9A, SCT, SDC2, SDC3, SDHA, SDHD, SEC14L1, SEC14L4, SEC22B, SEC31B, SEMA3C, SEMA4F, SEMA5A, SEPSECS, SEPTIN11, SERHL2, SERP2, SERPINA11, SERPINA9, SERPIND1, SERPINF1, SERTAD4, SESN3, SETD7, SFMBT1, SFR1, SFTPA1, SGIP1, SGMS1, SGMS2, SH2D2A, SH2D4A, SH2D5, SH2D7, SH3BP5, SH3RF1, SH3RF2, SHB, SHC4, SHD, SHF, SHISA7, SHLD1, SHLD2, SHQ1, SHROOM4, SIAE, SIGLEC6, SIGLEC7, SIGLEC9, SIPA1L1, SIRPB2, SIX2, SKAP2, SLAMF1, SLC17A4, SLC17A6, SLC17A9, SLC1A3, SLC22A14, SLC22A31, SLC22A6, SLC23A2, SLC25A13, SLC25A45, SLC25A52, SLC26A4, SLC29A1, SLC2A2, SLC35D2, SLC35D4, SLC37A3, SLC38A12, SLC38A3, SLC39A5, SLC40A1, SLC46A2, SLC47A2, SLC4A7, SLC4A8, SLC51B, SLC5A10, SLC66A3, SLC6A6, SLC7A14, SLC7A4, SLC8A1, SLC9B2, SLCO1B3, SLCO1B3-SLCO1B7, SLCO1C1, SLCO3A1, SLCO4C1, SLURP2, SLX4IP, SLX9, SMAD3, SMAD6, SMAD7, SMAD9, SMAP1, SMAP2, SMARCAL1, SMARCD3, SMCO1, SMCO2, SMG6, SMIM21, SMIM28, SMIM8, SNCB, SNED1, SNRK, SNTN, SNUPN, SOFU1, SOST, SOWAHC, SOX10, SPA17, SPAM1, SPATA12, SPATA19, SPATA31D1, SPATA31E1, SPATA32, SPEG, SPEGNB, SPIDR, SPINDOC, SPINK14, SPINK4, SPINT2, SPMIP3, SPMIP8, SPMIP9, SPN, SPOCK1, SPON2, SPPL2C, SPRED1, SPRED2, SPRING1, SPRR2A, SPRR2E, SPRR3, SPRR4, SPRY1, SRBD1, SRD5A3, SRFBP1, SRPX2, ST3GAL2, STAG1, STAMBPL1, STARD3NL, STARD5, STEAP1B, STIM1, STIM2, STON1, STPG1, STRIP2, SUGCT, SULT1A1, SULT1A2, SULT1B1, SUPT20HL1, SUSD2, SYNE3, SYNM, SYNPO, SYNPO2L, SYT12, SYTL2, SYTL3, SYTL5, TAAR1, TAAR5, TACR3, TAF1L, TAFA1, TAFA3, TAL2, TANC1, TANGO2, TAOK3, TARM1, TASL, TASP1, TBC1D28, TBC1D2B, TBC1D4, TBC1D8B, TBCK, TBX15, TBX18, TBX2, TBX22, TBX4, TBXA2R, TCEANC2, TCF20, TCF7L2, TCP11L2, TDRD7, TEAD1, TECTB, TENM3, TENM4, TENT5D, TERT, TEX19, TEX35, TEX44, TEX47, TEX53, TFB1M, TFDP2, TFEB, TFPI, TFPI2, TGFB2, TGFBI, TGFBR1, TGFBR2, TGFBR3, THBD, THBS1, THUMPD2, TIGIT, TINAG, TIPE3, TJP1, TLCD3B, TLE1, TLE4, TLE7, TMCC2, TMCO4, TMED3, TMEM100, TMEM116, TMEM119, TMEM135, TMEM145, TMEM154, TMEM156, TMEM158, TMEM176B, TMEM179, TMEM200A, TMEM212, TMEM213, TMEM217, TMEM236, TMEM238L, TMEM239, TMEM247, TMEM252, TMEM273, TMEM45A, TMEM53, TMEM65, TMEM97, TMOD3, TMPRSS9, TMT1B, TNFAIP8, TNFRSF10A, TNFRSF11B, TNFRSF17, TNFRSF18, TNFRSF19, TNFRSF1B, TNFRSF21, TNFSF10, TNFSF13B, TNFSF14, TNFSF18, TNFSF4, TNMD, TNNC1, TNNC2, TNNT3, TNRC6C, TNS3, TOX3, TPCN2, TPD52L1, TPPP2, TRAK2, TRAM2, TRAPPC3L, TRAPPC5, TRARG1, TRERF1, TRIM31, TRIM40, TRIM42, TRIM58, TRIM66, TRIM72, TRIML1, TRPA1, TRPS1, TRPV6, TSLP, TSPAN19, TSPAN2, TSPAN5, TSPAN6, TTC24, TTC7B, TTF2, TTL, TUB, TUBA4A, TUBA4B, TUFT1, TVP23C-CDRT4, TWIST2, TXLNB, TXNRD1, TYRO3, UACA, UBAC2, UBASH3B, UBE2E2, UBIAD1, UBR3, UCMA, UCN3, UCP2, UCP3, UGT2A1, UGT2B7, UMAD1, UNC13D, UQCRB, USP13, USP3, USP37, USP46, USP53, USP54, USP6NL, UTRN, VAPA, VBP1, VCAM1, VCAN, VCL, VDR, VEGFC, VGLL3, VPS13A, VPS13D, VPS16, VPS37A, VPS37C, VPS50, VSIG10L2, VSIG2, VWA8, WASF3, WDR31, WFDC3, WFDC9, WFIKKN2, WLS, WNT10A, WNT10B, WNT5B, WNT7B, WNT9A, WWC2, WWTR1, XAF1, XAGE5, XCL2, XKR5, XKRX, XPO4, XPR1, XYLT1, YAE1, ZBTB18, ZBTB38, ZC3H3, ZDHHC2, ZDHHC21, ZFAT, ZFHX3, ZFP57, ZFP64, ZFP69B, ZFPM2, ZFYVE28, ZFYVE9, ZNF215, ZNF217, ZNF248, ZNF268, ZNF33B, ZNF365, ZNF366, ZNF462, ZNF469, ZNF487, ZNF516, ZNF519, ZNF521, ZNF595, ZNF597, ZNF618, ZNF683, ZNF732, ZNF740, ZNF780B, ZNF804A, ZNG1E, ZNRF1, ZNRF2, ZP3, ZP4, ZSCAN5B, ZSCAN5C, ZSWIM9, ZUP1
Column: can-24-3452_supplementary_table_s2_suppst2.xlsx-Up_bins-Up_bins_gaining_H3K27me3_in_hpMSC-EWSR1_FLI1

Genes (1950): A1BG, A4GNT, AACS, AADAC, ABCA5, ABCB4, ABCD3, ABHD1, ABHD6, ABI3, ABO, ACACB, ACAP1, ACE, ACER1, ACER2, ACHE, ACKR1, ACKR3, ACP5, ACSBG2, ACSL4, ACTA1, ACTL7B, ACTN3, ADAM21, ADAMDEC1, ADAMTS10, ADAMTSL5, ADAP2, ADCY4, ADCYAP1, ADGRE2, ADGRF3, ADGRG3, ADH1B, ADIPOQ, ADRA1D, ADRB1, ADRB3, AFP, AGAP1, AGAP2, AGAP5, AGR2, AGRN, AHSG, AIF1L, AIPL1, AJAP1, AK4, AKAP19, AKR7L, ALB, ALDH4A1, ALDH5A1, ALOX12B, ALOX15, ALOX15B, ALPK1, AMER2, AMFR, AMH, AMHR2, AMN1, AMTN, ANKAR, ANKRD13B, ANKRD30B, ANKRD34B, ANKRD35, ANKRD36, ANKRD60, ANKRD66, ANKS1A, ANKS4B, ANO10, ANP32D, ANXA13, AOC3, AP1M2, APC2, APEH, APLN, APLNR, APLP1, APLP2, APOBEC3A, APOBEC3A_B, APOBEC3D, APOBEC3F, APOBEC3H, APOD, APOH, APOL4, APOL5, AQP12A, AQP12B, AQP2, ARAP2, ARHGAP27, ARHGAP36, ARHGAP9, ARHGDIG, ARHGEF15, ARID5A, ARL11, ARL5C, ARMCX5-GPRASP2, ARSA, AS3MT, ASB10, ASB17, ASCL1, ASCL2, ASCL4, ASGR2, ASTL, ATAD3C, ATG9B, ATP1A3, ATP1B2, ATP6V1E2, AUH, AVP, AVPR1A, AVPR2, AZU1, B3GNT3, B3GNT5, B4GALNT1, BABAM2, BAGE, BAIAP2L2, BAIAP3, BARHL1, BATF, BCAM, BCL2L10, BEGAIN, BEX5, BHLHE22, BHMT, BICDL2, BIK, BLACAT1, BMF, BMP2, BMP4, BMPR1A, BNIP5, BORCS5, BPI, BPIFA2, BPIFB3, BPIFB6, BRD8, BRD9, BRS3, BRWD3, BSPH1, BSPRY, BTBD17, BTK, BTN1A1, BTNL2, BTNL9, C10orf105, C17orf67, C19orf38, C19orf81, C1GALT1C1L, C1QB, C1QL1, C1QL2, C1QL4, C1S, C1orf116, C1orf141, C1orf185, C1orf21, C1orf210, C1orf226, C1orf232, C20orf173, C20orf204, C22orf42, C2CD4D, C2orf80, C2orf81, C4A, C4B, C4B_2, C5orf47, C5orf52, C6orf52, C8orf44-SGK3, C9orf152, C9orf153, C9orf43, C9orf50, C9orf57, CA14, CA7, CABP1, CABP2, CABP7, CACNA1F, CACNG4, CACNG8, CADM3, CADM4, CALCA, CALCB, CALCOCO1, CALHM3, CALML3, CALY, CAMK1G, CAMKV, CAPN11, CAPN6, CAPN8, CARMIL3, CAST, CASTOR2, CATSPER3, CATSPER4, CBY2, CCDC166, CCDC169, CCDC177, CCDC180, CCDC182, CCDC183, CCDC184, CCDC187, CCDC197, CCDC27, CCDC62, CCDC63, CCDC69, CCDC87, CCL1, CCL14, CCL15, CCL17, CCL18, CCL22, CCL24, CCL25, CCL26, CCL5, CCM2L, CCN3, CCNA1, CCNB3, CCND2, CCNO, CCNP, CCR4, CCR5, CCR7, CD164L2, CD180, CD19, CD1D, CD200, CD207, CD300H, CD300LB, CD300LD, CD36, CD37, CD3D, CD3G, CD69, CD70, CD72, CD79B, CDC42BPG, CDC42SE2, CDC50B, CDH15, CDH5, CDHR4, CDK11B, CDK14, CDK5R2, CDKL4, CDKN2A, CDO1, CDS1, CEACAM1, CEACAM18, CEACAM20, CEACAM8, CEBPA, CELA2B, CELSR2, CENPVL1, CENPVL2, CENPVL3, CEP162, CEP170, CEP290, CEP83, CER1, CERCAM, CERS1, CETN1, CETP, CFAP100, CFAP144, CFAP210, CFAP276, CFAP53, CFAP65, CFAP73, CFC1, CFC1B, CFHR1, CFHR2, CFP, CH25H, CHADL, CHD1L, CHIA, CHIC2, CHLSN, CHRD, CHRNA2, CHRNA6, CHRNA9, CHRNB1, CHRND, CHST13, CHST4, CHST6, CHURC1-FNTB, CIB1, CIB4, CIMAP2, CIMAP3, CIMIP1, CIMIP2C, CIMIP3, CIMIP4, CIMIP5, CIMIP7, CKB, CKLF-CMTM1, CKM, CKMT1A, CKMT1B, CLC, CLDN19, CLDN5, CLDN6, CLDN8, CLEC10A, CLEC4D, CLEC4F, CLEC4G, CLK3, CLPSL2, CLRN2, CMPK2, CMTM1, CNGA4, CNKSR1, CNNM4, CNR2, CNTD1, CNTLN, CNTRL, COL2A1, COL8A2, COLQ, COMMD10, COQ2, CORO2A, COX4I2, COX6B2, CPB1, CPB2, CPHXL, CPLX3, CPLX4, CPN1, CPNE6, CPO, CPXM1, CRABP1, CRB3, CRCT1, CREB3L3, CRHR1, CRLF1, CRYAA, CRYBA4, CRYBB2, CRYGA, CRYGB, CRYGC, CRYGN, CSF1R, CSF3R, CSH2, CSHL1, CST7, CST9L, CTAGE15, CTAGE4, CTAGE8, CTLA4, CTRC, CTSH, CTSV, CTXN2, CTXND2, CUX1, CX3CL1, CX3CR1, CXCL14, CXCL16, CXCL17, CXCL9, CXCR1, CXCR4, CXorf49, CXorf49B, CYP11B2, CYP17A1, CYP1A1, CYP1A2, CYP26A1, CYP27B1, CYP2A6, CYP2A7, CYP2F1, CYP3A5, CYP4F11, CYP4F2, CYP4F3, CYP4Z1, CYP7A1, CYP8B1, CYSLTR2, DAGLA, DAPK1, DAPK2, DARS1, DCBLD2, DCST1, DCTN4, DDAH1, DDI1, DDX25, DDX54, DEF6, DEFB1, DEFB104A, DEFB104B, DEFB106A, DEFB106B, DEFB123, DEFB124, DEFB129, DEFB132, DES, DGAT2L6, DGKZ, DHH, DHRS12, DHRS4L2, DHX8, DIPK1A, DLK1, DLK2, DLL3, DLL4, DMP1, DMRT2, DMRT3, DMRTA1, DMRTA2, DMRTC2, DNAAF3, DNAAF4, DNAH9, DNAJB8, DNAJC22, DNAJC5G, DNMT3L, DOC2A, DPEP2, DPEP3, DPP4, DPYSL4, DPYSL5, DRAXIN, DRC2, DRC3, DRC5, DRD1, DRICH1, DSC1, DUOX1, DUOX2, DUOXA2, DUSP15, DUSP19, DUSP26, DUSP9, DUXB, DYDC2, DYNLRB2, DYRK4, E2F6, EBF4, EBI3, ECE2, ECRG4, EDDM3A, EDN2, EDN3, EEF1A1, EEF1A2, EEIG2, EFHB, EFHC2, EFNA1, EFNA2, EFNA3, EFNB3, EGFL7, EIF1AX, EIF4E3, ELAVL3, ELF3, ELN, ELOVL3, EMC10, EMILIN2, EMX1, EN1, EN2, ENPP5, ENPP7, ENTPD3, EOMES, EPCAM, EPM2A, EPO, EPOP, EPOR, EPS8L1, EPSTI1, ERAP1, ERICH2, ERICH6, ERO1B, ERP44, ERVH48-1, ESAM, ESPN, ESRP1, ESX1, ETV3L, ETV4, EVPLL, EVX1, EVX2, EXOC1L, EXOC3L4, F11R, F12, F2R, F8, F9, FAAH, FAAH2, FABP9, FAM110D, FAM156A, FAM162B, FAM163B, FAM170A, FAM170B, FAM181A, FAM209A, FAM228A, FAM240A, FAM241B, FAM43B, FAM90A1, FAM9A, FATE1, FBP2, FBXL4, FBXL7, FBXO27, FBXO41, FBXO47, FCGR1A, FCGR2A, FCGR3A, FCMR, FCN1, FCRL4, FCRL6, FERRY3, FEV, FEZF1, FEZF2, FFAR3, FFAR4, FGF11, FGF17, FGF18, FGF19, FGF23, FGF3, FGF4, FGFR4, FIGLA, FLACC1, FLG, FLG2, FMO2, FMO5, FMOD, FMR1NB, FNBP1L, FOCAD, FOLR2, FOXA3, FOXB2, FOXD2, FOXD4, FOXD4L1, FOXD4L5, FOXD4L6, FOXG1, FOXI2, FOXI3, FOXL2NB, FOXL3, FPR2, FPR3, FRAT1, FRG2C, FRRS1L, FSCN3, FSD2, FUT1, FUT5, FXYD2, FXYD3, FXYD6, FXYD6-FXYD2, FXYD7, FZD9, G6PC1, G6PC2, GAA, GABRB3, GABRD, GADD45G, GAGE10, GAGE12G, GAGE12I, GAGE12J, GAGE13, GAGE2A, GAGE2B, GAGE2C, GAGE4, GAGE5, GAGE7, GAGE8, GAL3ST1, GAL3ST2, GAL3ST4, GALR1, GAPT, GARIN3, GARIN5B, GARIN6, GAS1, GAS2L2, GATA2, GATA3, GBP7, GBX1, GBX2, GCK, GCKR, GCM2, GCNT3, GCSAM, GDF1, GDF10, GDF2, GDF7, GFAP, GFI1, GFY, GGA2, GH1, GHRH, GIMAP8, GIPR, GJA3, GJA4, GJB1, GJB3, GJB6, GJC3, GJE1, GLG1, GLI1, GLOD5, GLT6D1, GLYAT, GLYATL1B, GML, GNA15, GNAT3, GNGT2, GOLGA6C, GOLGA6D, GOLGA6L1, GOLGA6L2, GOLGA6L4, GOLGA7B, GOLGA8K, GOLGA8R, GOLGA8T, GOSR2, GOT1L1, GP2, GPAT2, GPIHBP1, GPR101, GPR137C, GPR142, GPR15, GPR15LG, GPR160, GPR176, GPR179, GPR25, GPR37L1, GPR4, GPR42, GPR50, GPR6, GPRC5B, GPRC5C, GRAMD1B, GREP1, GRHL1, GRIN1, GRK7, GRM2, GRP, GRXCR2, GSC, GSC2, GSDMA, GSG1L2, GSTA1, GSTA3, GSTA5, GSTCD, GSTM3, GSTM5, GSTT4, GSX2, GTPBP10, GUCA2A, GVQW3, GYG2, GYPA, H2BC18, H2BW2, HAAO, HAL, HAMP, HAND2, HAO2, HAP1, HAS1, HAVCR2, HBE1, HBZ, HCAR2, HCAR3, HCK, HCLS1, HCN1, HCRT, HDX, HEMGN, HFE, HGD, HHATL, HHIPL1, HIGD2B, HIP1R, HJV, HK1, HKDC1, HLA-DOB, HLA-DPB1, HLA-DQA1, HLA-DQA2, HLA-DRA, HLA-DRB1, HLA-G, HMGCS2, HMX3, HOXB13, HOXB4, HOXB6, HOXC13, HOXD13, HOXD8, HOXD9, HPCAL4, HPD, HPGD, HRG, HRK, HSD17B13, HSD17B2, HSD3B2, HSFX1, HSFX2, HSFY1, HSFY2, HTR1D, HTR3A, HTR3C, HTR5A, ICAM5, ICOSLG, IDUA, IFI44L, IFIT1B, IFITM1, IFNA1, IFNA4, IFNG, IFNK, IFNL2, IFNL4, IFNW1, IFRD1, IFTAP, IGDCC3, IGDCC4, IGF2, IGFBP1, IGFBP5, IGFBPL1, IGFL2, IGLL1, IGLL5, IGSF22, IGSF9, IHO1, IL10, IL12RB1, IL12RB2, IL17C, IL18, IL1RAP, IL2, IL36G, IL3RA, INHA, INMT, INSL3, INSL4, INSL5, INSM1, INTU, IP6K3, IQCF1, IQCF3, IQCK, IRF4, IRF5, IRGC, IRS2, IRX4, IRX6, ISL2, ISLR2, ISM2, ISOC2, ISX, ITFG2, ITGA2B, ITGAM, ITGAX, ITGB4, ITPKA, IVD, IZUMO1R, JAK1, JAK3, JAML, JCAD, JPH4, JSRP1, KANK3, KASH5, KATNAL1, KBTBD13, KBTBD3, KCNA1, KCNA6, KCNE2, KCNE3, KCNJ2, KCNK15, KCNK17, KCNK3, KCNK4, KCNN1, KCNQ4, KDF1, KHDC1, KHK, KIAA1549L, KIAA1755, KIF16B, KIF19, KIF5A, KISS1, KISS1R, KLF14, KLF8, KLHDC7B, KLHL31, KLHL35, KLK1, KLK10, KLK12, KLK13, KLK2, KLK8, KRABD1, KRABD3, KRT222, KRT24, KRT25, KRT26, KRT28, KRT4, KRT73, KRT74, KRT85, KRT9, KRTAP10-1, KRTAP10-4, KRTAP12-3, KRTAP5-4, KRTAP5-5, KRTAP5-6, KRTAP5-8, KRTDAP, L1CAM, LACRT, LAD1, LALBA, LAX1, LBHD2, LCE2C, LCK, LCN10, LCN12, LCN15, LCN2, LCNL1, LDB2, LDHD, LEP, LEUTX, LGALS13, LGALS14, LGALS9, LHFPL7, LHX1, LHX3, LHX5, LHX8, LILRA2, LILRA4, LILRA5, LILRA6, LILRB2, LILRB3, LIM2, LIN28A, LINGO4, LIPE, LKAAEAR1, LMAN1L, LMBR1L, LMNTD2, LMO2, LMTK3, LNX2, LOC100533997, LOC102723475, LOC102723655, LOC102723971, LOC102723996, LOC102724652, LOC110384692, LORICRIN, LPIN1, LRATD1, LRATD2, LRBA, LRFN1, LRIT2, LRIT3, LRRC10, LRRC27, LRRC31, LRRC32, LRRC36, LRRC37B, LRRC3C, LRRC52, LRRIQ4, LRRN2, LRRN4CL, LRRTM1, LRTM2, LSR, LTB4R, LTBP4, LTK, LUZP4, LY6H, LY6K, LY96, LYLDT1, LYPD4, LYRM4, LYST, LYVE1, LYZL1, LYZL2, MAFB, MAGEA10, MAGEA9, MAGEA9B, MAJIN, MAL, MANBA, MAP1LC3C, MAP2K5, MAP3K19, MAP3K8, MAPK8IP1, MAPK8IP2, MAPT, MARCHF9, MARCOL, MARVELD2, MAST3, MATK, MATN1, MBD3L2, MBD3L4, MBD5, MBOAT1, MCCC2, MCHR1, MCIDAS, MDFI, MEDAG, MEFV, MEIS3, MEST, METTL8, MFAP5, MFSD2B, MICAL2, MIXL1, MLNR, MMP16, MMP17, MMP23B, MMP24, MMP24-AS1-EDEM2, MMP25, MMP9, MN1, MNX1, MOG, MOGAT3, MOXD1, MPL, MPV17L, MPZL2, MRGPRD, MRGPRG, MROH2A, MRPS33, MS4A10, MST1, MT1B, MT1F, MTA3, MTAP, MTG1, MTMR8, MTNAP1, MTNR1B, MUC20, MUC3A, MUC4, MUCL1, MUCL3, MX1, MYBL2, MYBPHL, MYCN, MYCT1, MYF6, MYH3, MYH6, MYH7B, MYL4, MYL7, MYLIP, MYMK, MYO18A, MYO1A, MYOD1, MYOZ1, MYOZ3, N4BP3, NAALADL1, NAT1, NAT16, NAT2, NBPF3, NCKAP1L, NCMAP, NDUFS4, NES, NEURL3, NEUROD1, NEUROG2, NEUROG3, NGFR, NHLRC1, NIBAN3, NKAIN1, NKAIN4, NKIRAS1, NKPD1, NKX1-2, NKX2-1, NKX2-2, NKX2-3, NKX2-6, NKX2-8, NKX6-1, NKX6-3, NLGN4X, NLRC4, NLRP12, NLRP5, NLRP6, NME5, NOD2, NOTCH4, NOTO, NOX1, NOXO1, NOXRED1, NPBWR1, NPEPPS, NPFFR2, NPHS1, NPIPA2, NPIPA3, NPIPA5, NPIPA7, NPIPA8, NPIPB13, NPIPB15, NPIPB3, NPIPB5, NPIPB6, NPIPB8, NPIPB9, NPM2, NPPC, NPS, NPTX1, NPY, NPY1R, NR0B1, NR0B2, NR1I3, NR2E3, NRGN, NRIP2, NRL, NRN1, NRTN, NRXN2, NT5C1A, NTMT1, NUDT14, NXF3, NXNL1, NXPH1, NYNRIN, OAS1, OAS2, OAS3, OAZ3, OCM, OCM2, OCSTAMP, ODAD3, ODAPH, ODF4, OGDHL, OIT3, OLFM1, OLFM2, OLIG2, OLR1, OMA1, ONECUT1, ONECUT3, OPALIN, OPN1LW, OPRK1, OPTC, OR10P1, OR1I1, OR1J1, OR2A1, OR2A42, OR2H2, OR2K2, OR4D1, OR4D2, OR4F5, OR51L1, OR52B6, OR52D1, OR52K1, OR52K2, OR52L1, OR52N5, OR5A1, OR5B17, OR6C70, OR6C74, OR9A2, OR9I1, ORM1, ORM2, OTOP1, OTOP3, OTOR, OTULINL, OTX1, OTX2, OVGP1, OVOL1, OVOL2, P2RX2, P2RY1, P3R3URF-PIK3R3, PABPC1L2B, PACRGL, PADI2, PADI6, PANX1, PANX3, PAQR5, PAQR9, PARG, PATE1, PATE3, PATE4, PAX2, PAX6, PAX8, PBOV1, PCDH11Y, PCDH12, PCDH8, PCDHB1, PCDHB8, PCDHGA2, PCDHGA3, PCDHGA4, PCDHGA5, PCDHGA6, PCDHGA7, PCDHGB1, PCDHGB2, PCDHGB3, PCMT1, PCTP, PDE4A, PDE6A, PDE6B, PDE6G, PDIA6, PDX1, PDZD4, PDZK1, PDZK1IP1, PECAM1, PECR, PELI3, PENK, PES1, PF4, PFKFB2, PFKM, PGA3, PGA4, PGA5, PGGT1B, PGLYRP2, PHF24, PHOSPHO1, PI16, PIGR, PIK3R3, PIP, PITX2, PKLR, PKP1, PKP2, PLA1A, PLA2G12B, PLA2G1B, PLA2G2F, PLA2G6, PLD4, PLEK2, PLEKHB1, PLEKHG5, PLEKHN1, PLEKHS1, PLGLB2, PLIN5, PLK5, PLSCR2, PLXDC1, PLXDC2, PLXNB1, PM20D1, PMEL, PMP2, PMP22, PNMA6E, PNMA6F, PNPLA1, POLI, POLR2J2, POLR3A, POLR3B, POM121, POU2AF3, POU3F1, POU3F2, POU3F4, POU4F1, PPIAL4A, PPIAL4C, PPIAL4H, PPIL6, PPP1R14D, PPP1R1A, PPP1R36, PPP1R3G, PPP2R3B, PPP2R5C, PPP3R2, PRAC2, PRAMEF2, PRAP1, PRDM10, PRELP, PRG3, PRKACG, PRLHR, PRM1, PROC, PROK1, PROK2, PROS1, PRPH, PRR15, PRR5, PRRT1, PRSS3, PRSS41, PRSS54, PRTN3, PSD, PSD2, PSG2, PSG8, PSG9, PSMA4, PSORS1C1, PTCRA, PTEN, PTF1A, PTH, PTHLH, PTPN7, PTPRH, PTPRQ, PURG, PUS3, PVALEF, PYGM, RAB11FIP1, RAB3D, RAB3IL1, RAB3IP, RAB40B, RAB6C, RAD52, RAET1L, RALGAPA1, RALGAPB, RAMP3, RASA4, RASA4B, RASAL3, RASGRP2, RASGRP4, RASIP1, RASL10A, RASSF10, RASSF2, RAX, RBM11, RBM18, RBM24, RBM44, RBP1, RBP3, RBP5, RBP7, RDH13, RDH16, RESP18, RETN, RETNLB, RFC3, RFPL1, RFPL3, RGPD5, RGPD8, RGS11, RGS17, RHCG, RHO, RHOH, RHOXF1, RHOXF2, RHOXF2B, RIMBP2, RIMBP3, RIMBP3B, RIMBP3C, RIMS4, RIPK3, RLN1, RNASE6, RNF175, RNF222, RNF39, ROPN1B, RORC, RPEL1, RPRML, RPS6KC1, RRM2B, RSAD2, RTBDN, RTL9, RTN4RL2, RTP1, RTP2, RUBCNL, RUNDC3A, RUVBL1, S100A7A, S1PR5, SAA1, SAA2, SAA2-SAA4, SAA4, SACK1B, SAG, SALL2, SAMD14, SAMD7, SAXO2, SAXO4, SCG2, SCG3, SCGB1A1, SCGB1D1, SCGB1D4, SCGB2A1, SCN3B, SCNN1A, SCNN1G, SCRT1, SDR42E1, SDS, SDSL, SECTM1, SELENOV, SEMA3G, SEMA6B, SEMA6C, SEPHS1, SEPTIN7, SERGEF, SERPINA2, SERPINA3, SERPINA6, SERPINB10, SERPINB13, SERPINB3, SERPINB5, SERPINB9, SFRP2, SFRP5, SFTA2, SFTPC, SGK2, SGK3, SH2D1B, SH2D3A, SHANK1, SHE, SHH, SHISA3, SHISA6, SHISAL1, SHOX2, SIGLEC1, SIGLEC11, SIGLEC12, SIGLEC16, SIGLEC5, SIL1, SIM2, SIRT4, SIX3, SKOR1, SKOR2, SLAIN1, SLAMF7, SLAMF9, SLC12A5, SLC13A5, SLC16A11, SLC16A2, SLC16A6, SLC16A7, SLC16A8, SLC17A3, SLC22A10, SLC22A15, SLC22A7, SLC22A8, SLC25A41, SLC25A53, SLC26A9, SLC27A2, SLC28A2, SLC2A4, SLC2A7, SLC30A3, SLC32A1, SLC35G3, SLC36A1, SLC36A2, SLC36A3, SLC38A1, SLC41A3, SLC44A4, SLC4A11, SLC52A1, SLC60A1, SLC6A16, SLC6A18, SLC6A20, SLC6A7, SLC7A13, SLC7A3, SLFN12L, SLFN13, SLITRK1, SLITRK2, SLITRK4, SLN, SLURP1, SMC6, SMIM22, SMIM23, SMIM24, SMIM32, SMIM34, SMIM43, SMTNL1, SMTNL2, SNORC, SNRPN, SNX22, SORD, SOX1, SOX11, SOX18, SOX2, SOX21, SOX3, SP110, SP5, SP9, SPAG11A, SPAG11B, SPATA18, SPATA31C2, SPATA31F1, SPATA46, SPATA6L, SPATC1, SPATS1, SPDYE10, SPDYE14, SPDYE2, SPDYE2B, SPDYE4, SPDYE5, SPDYE6, SPECC1L, SPEM2, SPESP1, SPI1, SPIB, SPINK13, SPINK7, SPINK8, SPINT1, SPINT4, SPNS3, SPP2, SPRN, SPRR1B, SPRR2D, SPRR2F, SPRR2G, SRGAP2, SRGAP2B, SRGAP2C, SRRM3, SSPN, SST, SSTR5, SSUH2, SSX4, SSX4B, SSX5, ST3GAL3, STARD6, STARD9, STKLD1, STMND1, STRA8, SULT1C3, SULT1E1, SULT2B1, SULT6B1, SUPT20H, SYCE1, SYCE3, SYNGR1, SYNGR3, SYT15, TAAR2, TAAR9, TACR2, TAF4B, TAGAP, TAL1, TAMALIN, TANC2, TAS1R1, TAS1R2, TAS2R41, TAT, TBC1D3B, TBKBP1, TBL3, TBR1, TBX1, TBX10, TBXT, TCEA2, TCEAL5, TCEAL6, TCF15, TCF21, TCF23, TCF24, TCIM, TDRD1, TDRD6, TDRP, TEDDM1, TEF, TEKT4, TESMIN, TEX28, TEX48, TEX51, TEX52, TFAP2A, TFF2, TFF3, TFR2, TGM5, TGM7, TH, THEM5, THPO, TIGD4, TINAGL1, TJP3, TLR2, TLR7, TLX1, TLX3, TM4SF19, TM4SF4, TM4SF5, TM6SF1, TM6SF2, TMC6, TMC8, TMCO5A, TMEM121B, TMEM125, TMEM132D, TMEM134, TMEM144, TMEM150B, TMEM151B, TMEM170B, TMEM190, TMEM200C, TMEM210, TMEM215, TMEM229A, TMEM26, TMEM271, TMEM278, TMEM37, TMEM38A, TMEM40, TMEM71, TMEM72, TMEM86A, TMPRSS11E, TMPRSS12, TMPRSS3, TNFAIP2, TNFRSF13C, TNFRSF9, TNFSF8, TNFSF9, TNK1, TNKS, TNNI1, TNNT1, TNNT2, TOX, TOX2, TP53TG3, TP53TG3B, TP53TG3C, TP53TG3E, TP53TG3F, TPBGL, TPD52L3, TPM3, TPSAB1, TPSD1, TPSG1, TRAPPC6A, TREML1, TREML4, TRH, TRIL, TRIM10, TRIM17, TRIM22, TRIM29, TRIM63, TRIM69, TRIM73, TRIM74, TRMT9B, TRPC4, TSHB, TSKS, TSPAN10, TSPAN16, TTLL10, TTLL13, TUBB2B, TUBB4A, TUBB8, TULP1, TULP2, TUSC3, TYRP1, TYW1B, UBE2L3, UBE3D, UCP1, UGT2A3, UGT2B11, ULBP1, UMOD, UNC5A, UNC5CL, UNCX, UPK3A, UQCRHL, URAD, USH1G, USP18, USP32, USP40, USP9Y, UTS2R, UVRAG, VAMP7, VAX1, VAX2, VENTX, VGF, VGLL2, VIP, VMO1, VNN2, VPS13C, VSIG10L, VSIR, VSNL1, VSX2, VWA1, VWA5B2, WAS, WBP2NL, WDPCP, WDR62, WDR87, WDR93, WFDC10B, WFDC13, WFDC2, WFDC5, WFDC8, WHRN, WIZ, WNT2B, WNT6, WNT8A, WNT8B, XAGE1A, XAGE1B, XAGE3, XCL1, XDH, XIRP1, XK, XPNPEP2, YBX2, YPEL4, ZACN, ZAN, ZBP1, ZBTB20, ZBTB32, ZDBF2, ZDHHC22, ZFHX2, ZFP92, ZFPM1, ZHX3, ZIC1, ZIC5, ZKSCAN7, ZMYM1, ZMYND11, ZNF157, ZNF19, ZNF232, ZNF233, ZNF346, ZNF396, ZNF407, ZNF438, ZNF467, ZNF574, ZNF577, ZNF648, ZNF658, ZNF705D, ZNF883, ZNG1A, ZP2, ZPBP2, ZSCAN1, ZSCAN25, ZSCAN4
Column: can-24-3452_supplementary_table_s2_suppst2.xlsx-Down_bins-Down_bins_loosing_H3K27me3_in_hpMSC-EWSR1_FLI1

Paper: PMC12616242 (part 1 of 4)
